Paper: PMC2759864
Gene lists read by software from the paper's tables and supplementary files (Rummagene). Names were converted to human gene symbols, whatever the organism studied; row order is not kept.

Column: v1.xml-TABLE_2-Gene
Genes (8): CCND1 CXCR4 CCND2 DUSP4 MAP3K8 CCND3 CDK4 DUSP5

Column: v1.xml-TABLE_3-Symbol
Genes (27): TAGLN DUSP5 KCNE3 DST MYLIP SRSF3 PDPN HNRNPD PTHLH CYP26A1 CD93 COL17A1 ZBTB10 STATH CSF2RB SELE ANXA1 CYP1A1 SCG5 ZNF750 ELF3 IL13RA2 DKK3 CALD1 MMP9 PPM1D CXCR4

Column: v1.xml-TABLE_5-Gene_Symbol
Genes (11): FZD5 WNT5A PAX6 ID2 HES1 MEIS1 MSX1 ID3 ID1 SIX1 DKK3
